Paper: PMC12552119
Source: Rummagene, which extracts columns of genes from supplementary tables. Genes are given as human symbols even where the study used another organism, and not in the table's order.

Column: 42256_2025_1119_MOESM5_ESM.xlsx-Fig2b-Unnamed_0
Genes (8): ADCY1 ADCY2 ADCY3 ADCY4 ADCY5 CSPG4 EGFL8 GPSM3
